Paper: PMC12236031 (part 2 of 2)
Source: Rummagene, which extracts columns of genes from supplementary tables. Genes are given as human symbols even where the study used another organism, and not in the table's order.

Column: 13041_2025_1228_MOESM3_ESM.xlsx-Sheet1-Unnamed_1
Genes (2191): AACS, AAMP, ABCA1, ABCA10, ABHD16A, ABHD4, ABI2, ABI3, ABO, ABR, ACAA2, ACAD8, ACAD9, ACADVL, ACHE, ACOT1, ACOT11, ACOT7, ACOX1, ACP2, ACSBG1, ACSL3, ACTG2, ACTN4, ACTR1B, ACTR3C, ACTR8, ACYP2, ADAM19, ADAM8, ADAMTS1, ADAMTS6, ADARB1, ADCY9, ADD1, ADD2, ADGRB2, ADGRG5, ADGRL1, ADO, ADPRH, ADRA2B, ADRB1, ADSL, ADSS2, ADTRP, AFG2A, AGK, AGL, AHCTF1, AHI1, AHNAK, AIM2, AIMP2, AK1, AK3, AK9, AKAP12, AKAP8, AKIP1, AKIRIN1, AKR1B1, AKR1C1, AKR1C2, AKTIP, ALDH2, ALDOC, ALG10B, ALG11, ALG1L2, ALG6, ALG8, ALKBH6, ALOX12, ALPK2, ALPL, ALYREF, AMN, ANAPC16, ANG, ANKDD1B, ANKIB1, ANKRD12, ANKRD26, ANKRD33, ANKRD34A, ANKRD35, ANKS3, ANO9, ANP32B, ANTXRL, ANXA2, ANXA3, ANXA4, ANXA7, AP3D1, APCDD1, APCS, APEX1, API5, APMAP, APOE, APOM, AQP3, AQP8, ARF3, ARF4, ARFGAP2, ARFRP1, ARHGAP1, ARHGAP18, ARHGAP24, ARHGAP33, ARHGAP42, ARHGAP45, ARHGAP5, ARHGEF1, ARHGEF11, ARHGEF25, ARL11, ARL16, ARL17A, ARL3, ARL8A, ARL8B, ARMH2, ARPC1A, ARPC1B, ARRDC4, ARSB, ASAP3, ASB16, ASB6, ASB8, ASCC3, ASPHD2, ASRGL1, ASTL, ATAD2B, ATAD3B, ATF4, ATF5, ATF7IP, ATG13, ATG2A, ATG4D, ATIC, ATOX1, ATP1A1, ATP1B2, ATP2B1, ATP2B4, ATP5F1A, ATP5MJ, ATP5PB, ATP6V0A2, ATP6V1E2, ATP7B, ATP8A1, ATP8B4, ATP9A, ATP9B, ATPSCKMT, ATRN, AUNIP, AZI2, AZU1, B3GAT2, B3GNT8, B4GALT2, BAALC, BACE2, BAG1, BAG4, BAG5, BAK1, BAP1, BCKDHB, BCL11A, BCL11B, BCL2, BCL3, BCR, BDH1, BFSP1, BGLAP, BICDL1, BICRA, BLMH, BLOC1S1, BLOC1S2, BLTP3A, BNC2, BNIP2, BNIP3, BOLA2, BOLA3, BPNT1, BRCA1, BRD1, BRD8, BRD9, BRICD5, BRK1, BRWD1, BTBD1, BTBD10, BZW2, C10orf143, C11orf98, C12orf76, C14orf119, C16orf95, C17orf100, C19orf38, C19orf84, C1QL3, C1QTNF4, C1orf21, C1orf74, C2, C20orf202, C22orf39, C2CD2, C2CD2L, C2orf15, C3, C3orf18, C3orf38, C4A, C4B, C4orf36, C5orf34, C5orf58, C6orf120, C8orf88, CA1, CABIN1, CACNA1I, CACNA2D2, CACNA2D3, CADM1, CALCOCO2, CALCRL, CALHM6, CALM2, CAMK2D, CAMK4, CAMKK2, CAMSAP2, CANT1, CAPG, CAPN1, CAPN10, CAPN12, CAPN15, CAPN7, CAPN8, CAPZA2, CARD16, CARD19, CARD6, CARF, CARMIL1, CARMIL3, CARS2, CASC3, CASP5, CASP6, CASP9, CASS4, CASTOR2, CATSPER3, CBL, CBLN3, CBX1, CBX5, CC2D1B, CC2D2A, CCDC13, CCDC134, CCDC142, CCDC15, CCDC157, CCDC167, CCDC180, CCDC188, CCDC25, CCDC57, CCDC66, CCDC7, CCDC78, CCDC90B, CCDC9B, CCL19, CCL21, CCL27, CCL5, CCN3, CCNE2, CCNK, CCPG1, CCR1, CCR3, CCR9, CCRL2, CCT5, CD14, CD1D, CD33, CD40, CD52, CD74, CD82, CD8B, CD96, CDC123, CDC16, CDC25B, CDC42, CDHR1, CDIPT, CDK18, CDK20, CDKL3, CDKN1A, CDYL, CEACAM3, CEACAM4, CEBPB, CELF6, CEMIP, CENPN, CENPP, CENPQ, CENPW, CEP120, CEP192, CEP295NL, CEP89, CERS3, CFAP119, CFAP20, CFAP99, CFDP1, CFL2, CHAF1A, CHCHD10, CHD1L, CHD3, CHDH, CHMP1A, CHMP4A, CHMP4C, CHMP6, CHORDC1, CHRNB1, CHST10, CHST12, CHUK, CHURC1, CIAO1, CIAO3, CIB1, CIPC, CISD1, CKAP2, CKM, CLBA1, CLC, CLDN15, CLEC10A, CLEC12A, CLEC12B, CLEC1B, CLEC2B, CLHC1, CLIC1, CLIC3, CLPTM1, CLPX, CMA1, CMPK1, CMSS1, CMTM8, CNGB1, CNNM2, CNNM3, CNOT10, CNOT11, CNR1, COG1, COG2, COG8, COL14A1, COL15A1, COL16A1, COL17A1, COL4A4, COL9A2, COLQ, COPE, COPG1, COPS9, COPZ2, COQ3, COQ8B, CORO1B, CORO2A, COTL1, COX18, CPLX3, CPNE5, CPNE6, CR1, CRB2, CRBN, CREB3, CREB3L4, CRHBP, CRIM1, CRTC3, CSK, CSNK1E, CSNK1G1, CSTPP1, CTDNEP1, CTH, CTNNBL1, CTSF, CTSL, CTSW, CTTNBP2NL, CUX1, CWC22, CWF19L2, CYB561, CYBC1, CYBRD1, CYC1, CYFIP2, CYP11B1, CYP21A2, CYP2A6, CYP2C9, CYP2R1, CYP3A5, CYP4F12, CYP4V2, CYREN, CYRIB, CZIB, DAG1, DAGLA, DAPP1, DARS1, DBI, DBNL, DBT, DCAF16, DCAF4, DCBLD2, DCK, DCN, DCPH1, DDB1, DDB2, DDHD2, DDIAS, DDN, DDRGK1, DDX1, DDX10, DDX17, DDX31, DDX39A, DDX43, DDX49, DEAF1, DEDD2, DEFA4, DEFB1, DEGS2, DEK, DENND1A, DENND1C, DENND4A, DENND5A, DEPDC7, DET1, DGCR6L, DGKZ, DHDDS, DHRS11, DHRS7, DHRS9, DHX32, DHX33, DHX36, DHX38, DHX8, DIABLO, DIAPH1, DIP2B, DIPK2A, DLD, DMAP1, DMRTC2, DMWD, DMXL1, DNAAF11, DNAAF5, DNAJA4, DNAJC10, DNAJC21, DNAJC7, DNASE1, DNHD1, DNMBP, DNMT3A, DNPH1, DOCK7, DOCK8, DOHH, DOK7, DOP1B, DOT1L, DPAGT1, DPF2, DPP7, DPP8, DPP9, DPYSL3, DRC4, DSCC1, DSP, DTD1, DUSP6, DVL2, DYNC2I1, DYNC2LI1, DYNLT4, DYRK3, DZANK1, E2F5, E2F6, E2F8, EARS2, EBPL, ECSIT, ECT2, EDEM3, EDF1, EDN1, EEPD1, EFCAB12, EFCAB13, EFCAB8, EFHD1, EGLN2, EHBP1, EHBP1L1, EIF1B, EIF2S3B, EIF3CL, EIF3K, EIF3L, EIF3M, EIF4EBP3, EIF4G2, ELF3, ELFN2, ELMO2, ELMO3, ELOC, ELOVL4, ELP3, ELP5, EME2, ENDOG, ENDOV, ENGASE, ENO1, ENSA, ENTPD1, ENTPD4, ENTREP3, EOMES, EPB41, EPC2, EPHA1, EPHX4, EPM2AIP1, EPOP, EPS15, EPS8L1, ERAP2, ERCC2, ERCC3, EREG, ERF, ERG28, ERGIC3, ERICH1, ERLEC1, ERMARD, ERP29, ERRFI1, ESCO1, ESCO2, ESD, ETHE1, ETNK1, ETV2, EVC2, EVPL, EXD3, EXOC3L1, EXOC3L2, EXOC6, EXOSC1, EYA2, F12, F2, FABP3, FAM110A, FAM114A1, FAM114A2, FAM117B, FAM131A, FAM131B, FAM167B, FAM170B, FAM174B, FAM193A, FAM209A, FAM217B, FAM229A, FAM229B, FAM234A, FAM50B, FANCD2, FBN2, FBXL12, FBXL2, FBXO22, FBXO38, FBXO4, FBXO46, FBXW5, FBXW8, FCRL1, FCRL2, FCRL3, FDXACB1, FDXR, FEM1A, FEM1B, FEM1C, FERMT2, FES, FEZ2, FGF8, FGF9, FGFBP3, FGGY, FHAD1, FHIP2A, FHL3, FIBP, FIG4, FILIP1L, FITM1, FITM2, FKBP10, FKBP1C, FKBP9, FKBPL, FLOT1, FLVCR2, FMO3, FMO5, FNBP4, FNDC11, FNDC4, FNDC5, FNIP2, FOCAD, FOS, FOXJ1, FOXO1, FOXQ1, FRAT2, FRMD8, FSD2, FSTL1, FTCD, FURIN, FXR2, FZD5, G3BP1, GABBR1, GABPB1, GALK2, GALNT6, GAR1, GARIN1A, GATAD1, GBA2, GBGT1, GBP3, GCAT, GCKR, GCM1, GCN1, GCNT4, GCSAM, GDI2, GDPD1, GDPGP1, GET3, GFI1, GFM2, GGA2, GGNBP2, GGT1, GGT5, GH1, GIGYF1, GIMAP8, GIPR, GLB1L, GLO1, GLYCTK, GMFG, GNB1, GNB4, GNG10, GOLGA4, GOLGA8A, GPAA1, GPATCH1, GPBP1L1, GPC2, GPHRB, GPLD1, GPM6A, GPR108, GPR137B, GPR153, GPR160, GPR3, GPR37L1, GPR55, GPR61, GPR75, GPSM1, GPX2, GRAMD1C, GRB2, GREM2, GRIK4, GRIN3B, GSAP, GSK3B, GSKIP, GSPT1, GSTO1, GSTO2, GTF2A1, GTF2A2, GTF2B, GTF2E1, GTF2E2, GTF2IRD2, GTF3C4, GUK1, H1-0, H2AZ2, H2BC11, H2BC14, H2BC18, H2BC9, H3-3A, H3C12, H4C5, HACD1, HADHA, HAGHL, HARBI1, HAT1, HAUS3, HAUS4, HAUS8, HEATR5A, HEATR6, HEATR9, HEBP2, HELLS, HELZ2, HEPACAM2, HERC1, HERC3, HERPUD1, HEY1, HHLA2, HIC1, HIKESHI, HINFP, HINT1, HK3, HLA-DMA, HLA-DOB, HLA-DPA1, HMGCR, HMGCS2, HMGXB3, HMMR, HMOX1, HNRNPA0, HNRNPA1, HNRNPA1L2, HNRNPU, HNRNPUL2, HOXC5, HPS4, HRC, HRK, HS3ST1, HS3ST3B1, HSCB, HSD11B1L, HSD17B12, HSD17B7, HSD17B8, HSD3B7, HSF4, HSPA1B, HSPA4, HSPBAP1, HSPBP1, HTATIP2, HTR6, HTR7, HTRA1, HUS1, HYOU1, ICA1L, ICAM1, ICAM3, IDH3B, IER3, IFIT5, IFNAR2, IFT54, IFT57, IFT70A, IGSF21, IGSF23, IGSF6, IKBKE, IKZF5, IL10RB, IL12A, IL18RAP, IL1RN, IL21R, IL23A, IL33, IMP4, IMPA2, ING3, ING5, INMT, INO80C, INPP4B, INTS10, INTS14, INTS15, INTS7, INVS, IPMK, IPO8, IQGAP1, IREB2, IRF5, IRF6, IRF9, ITGA10, ITGA3, ITGAD, ITGB1, ITGB3, ITIH3, ITIH4, ITPRIP, IVL, JAKMIP1, JAM3, JAZF1, JCAD, JPT2, KANSL1, KAT2B, KAT5, KAT7, KBTBD2, KCNAB2, KCNB1, KCNJ11, KCNJ15, KCNJ2, KCNMA1, KCNQ5, KCNT1, KCTD21, KDM1A, KHDC1, KHDRBS1, KIAA0232, KIAA0319, KIAA0513, KIAA1328, KIAA2013, KIF13A, KIF17, KIF1B, KIF20B, KIF9, KIR2DL1, KLC2, KLC3, KLC4, KLF1, KLF2, KLF9, KLHL29, KLHL3, KLHL32, KLHL35, KLK2, KLK3, KMT2B, KMT5A, KNOP1, KPNA6, KPTN, KRABD5, KRT80, KTN1, KXD1, L3MBTL3, L3MBTL4, LAMB3, LAMC1, LAMP3, LARS1, LARS2, LASP1, LASP1NB, LATS1, LATS2, LAX1, LBH, LBP, LCN12, LCNL1, LDAF1, LDHA, LDHAL6A, LDHD, LEPROT, LGALS1, LGALS12, LGALS9B, LGR6, LGSN, LHB, LHX4, LIAS, LIFR, LILRA5, LILRB2, LILRB4, LILRB5, LIM2, LIME1, LINGO3, LIPA, LIPE, LLGL1, LMAN1, LMAN1L, LMBRD2, LMF1, LMNB1, LNPEP, LPAR2, LRCH1, LRCH4, LRP8, LRPPRC, LRRC27, LRRC37A2, LRRC37A3, LRRC4, LRRC42, LRRC75A, LRRFIP2, LSM1, LSM14A, LSM6, LSP1, LSR, LTBP3, LTK, LY6D, LYL1, LYPD4, LYRM4, LYSMD2, LYSMD4, LYST, M1AP, MACROH2A1, MACROH2A2, MAD2L2, MAF, MAF1, MAMDC4, MAML1, MAN1A2, MAN2A1, MANBAL, MANEAL, MAP2K2, MAP2K6, MAP2K7, MAP3K4, MAP9, MAPK3, MAPK8, MAPKAPK5, MAPT, MARCHF2, MASP2, MATN1, MBD2, MBD4, MBNL2, MBOAT1, MBP, MCF2L2, MCHR1, MCL1, MCM2, MCMBP, MCUB, MDM2, MDM4, MEA1, MED26, MED27, MED9, MEMO1, METRN, METTL9, MFN1, MFN2, MFNG, MFSD11, MFSD12, MGAT4A, MGLL, MGMT, MGST1, MIA, MICAL2, MICOS13, MIDEAS, MIEF2, MIF4GD, MIGA2, MIIP, MIMS1, MINDY4, MINPP1, MLANA, MLH1, MLST8, MLYCD, MMP2, MMP9, MMRN2, MOCS2, MOGS, MORC2, MORN3, MOSMO, MOSPD3, MOV10, MPC2, MPG, MPHOSPH6, MPHOSPH9, MPI, MPLKIP, MPND, MPO, MRGPRF, MROH7, MRPL10, MRPL28, MRPL44, MRPL48, MRTFA, MRTO4, MS4A6A, MSH6, MSS51, MST1, MST1R, MT1X, MTCH2, MTFR1L, MTHFD1, MTHFD2, MTLN, MTNAP1, MTREX, MTRF1, MTSS1, MTX2, MUS81, MUSTN1, MVB12A, MVB12B, MVP, MX2, MYB, MYBL2, MYBPC3, MYCBPAP, MYCT1, MYH7, MYL3, MYL4, MYL5, MYO15B, MYO18A, MYO19, MYO1F, MYO1G, MYO6, MYO9B, MYOM1, MYORG, MYRF, MZF1, MZT2A, MZT2B, NAA15, NAA16, NAA25, NAALADL1, NAGPA, NAGS, NANS, NAPG, NAPRT, NAPSA, NARF, NAT14, NBL1, NBPF1, NBPF10, NBPF11, NBPF12, NBPF14, NBPF8, NCBP1, NCKAP1L, NCOA7, NDFIP1, NDRG4, NDUFAF8, NDUFB1, NDUFB6, NDUFB8, NDUFB9, NDUFS3, NDUFV2, NEDD1, NEDD9, NEFH, NEK1, NEK3, NEK6, NEK7, NELFCD, NETO2, NEU1, NEU4, NFAT5, NFE2, NFKBIZ, NFRKB, NFS1, NFX1, NFYA, NHEJ1, NIFK, NIPSNAP3B, NKAPL, NKD2, NLGN2, NLRC4, NLRP6, NMB, NME9, NMUR1, NNT, NOL11, NOL6, NOL8, NOLC1, NOM1, NOMO3, NOP53, NOP56, NOTCH2, NPEPPS, NPHP3, NPIPA2, NPIPB11, NPIPB3, NPIPB7, NPPA, NPR1, NPTXR, NR1D1, NR1H3, NR3C1, NR4A3, NRIP1, NRIP3, NSMAF, NTAN1, NTN5, NTNG2, NUCB2, NUCKS1, NUDT14, NUDT19, NUDT21, NUDT5, NUP155, NUP160, NUP188, NUP35, NUP88, NUP98, NUPR1, NUTM2B, NUTM2E, NUTM2G, NXN, NXPE3, OAS2, OAS3, OBSL1, OCEL1, OGDH, OLFML1, OR2B6, OR2H2, OR51I2, ORMDL1, OSBPL5, OSBPL7, OSGEP, OSGEPL1, OST4, OTOF, OXA1L, OXR1, P2RX6, P2RY1, P2RY2, PACRGL, PACS1, PAIP2, PAIP2B, PANK1, PANX2, PARK7, PARP1, PARVG, PATJ, PAXX, PBRM1, PCBD1, PCBP3, PCK2, PCNX4, PDCD10, PDCD11, PDCD4, PDE2A, PDE5A, PDE9A, PDF, PDGFD, PDHB, PDLIM3, PDPK1, PDSS1, PDZD7, PEAK1, PEAK3, PEMT, PER2, PET100, PF4V1, PFKP, PGBD1, PGLYRP4, PGP, PGRMC2, PHAX, PHETA1, PHF10, PHLDA2, PHLDB2, PHOSPHO2, PI4KA, PICALM, PIGN, PIGO, PIGS, PIK3C2B, PIK3CA, PIKFYVE, PIMREG, PIP4P2, PIP5K1C, PIPOX, PITPNM3, PKHD1L1, PKP3, PLA2G2C, PLAAT4, PLCB1, PLCG2, PLCL2, PLEK2, PLEKHA1, PLEKHA6, PLEKHM1, PLIN1, PLOD1, PLXND1, PM20D1, PMF1, PMP22, PMS2, PNLDC1, PNMA1, PNP, PNPLA7, PNPLA8, PNRC1, PNRC2, PODXL2, POLA2, POLB, POLK, POLR1G, POLR2B, POLR2E, POLR2J3, POLR3K, POM121C, POP1, POU2AF1, POU2F2, PPFIA4, PPID, PPIF, PPM1D, PPM1H, PPP1CB, PPP1R10, PPP1R11, PPP1R37, PPP1R7, PPP2CA, PPP2R1B, PPP2R2A, PPP5C, PPP6R1, PPP6R2, PRAG1, PRDX3, PREB, PRF1, PRG2, PRKAA1, PRKCG, PRMT5, PROC, PROK2, PROS1, PROSER2, PROSER3, PROZ, PRPF38A, PRPF4, PRPF8, PRR12, PRR13, PRR14L, PRR15, PRRC1, PRRG2, PRRG4, PRRT3, PRSS3, PRSS33, PRSS53, PRX, PSD4, PSENEN, PSMA4, PSMA5, PSMB7, PSMB8, PSME1, PSMG3, PSPC1, PSTPIP1, PTAFR, PTCH1, PTGDR, PTGDS, PTGER4, PTGES3L, PTGR1, PTH1R, PTK2B, PTOV1, PTPN11, PTPN23, PTPN4, PTPRJ, PTTG1IP, PUF60, PUS7, PVR, PXN, PYCR3, QDPR, QPCTL, QRICH2, QSOX2, QTRT2, R3HDM1, RAB11B, RAB17, RAB1B, RAB26, RAB29, RAB35, RAB38, RAB3IL1, RAB40B, RAB4A, RAB5A, RAB7B, RAB8A, RABAC1, RABEP1, RAI14, RAMAC, RAP2B, RAPGEF2, RASA3, RASIP1, RASSF2, RBBP9, RBFOX2, RBKS, RBM11, RBM17, RBM18, RBM25, RBM28, RBM7, RBM8A, RBMXL1, RBX1, RCAN3, RCBTB1, RCC1L, RCC2, RCCD1, RCHY1, RCN1, RCOR1, RCOR3, RDM1, REC8, REEP6, RELA, RELL2, REPS1, RERE, RET, RETREG1, RETREG2, REX1BD, REXO5, RFLNA, RFLNB, RFNG, RFPL2, RFT1, RFXAP, RGL3, RGL4, RGP1, RGPD8, RGS1, RHOC, RHOF, RHOT1, RIDA, RIGI, RILP, RIN1, RIOK1, RIOX1, RIPK1, RIPK4, RIPOR2, RIT1, RMC1, RMDN3, RMND1, RNASE1, RNASE3, RNASEH2A, RNASEH2C, RNF130, RNF135, RNF14, RNF141, RNF152, RNF157, RNF170, RNF182, RNF185, RNF19A, RNF215, RNF31, RNF44, RNPEP, RNPEPL1, ROBO3, ROCK1, RPH3AL, RPL14, RPL24, RPL27A, RPL30, RPL32, RPL39L, RPLP0, RPN2, RPS17, RPS19, RPS23, RPS25, RPS3A, RPS6KA4, RPS6KB2, RPS8, RPS9, RPUSD3, RRAGA, RRAGD, RRN3, RRP1B, RSPH9, RTF1, RTKN2, RTN1, RTN4RL1, RTN4RL2, RUFY3, RUFY4, RWDD1, RWDD2B, RXFP2, RYBP, SAC3D1, SACK1F, SAE1, SAMD3, SAMD4A, SAMD9L, SAP25, SAR1A, SBF1, SBF2, SBNO1, SBSPON, SCAF11, SCAMP2, SCAMP5, SCAND1, SCARB2, SCARF2, SCART1, SCG5, SCGB1C1, SCIMP, SCRG1, SCRN2, SCUBE2, SCX, SDC2, SDCBP, SDHAF4, SDR39U1, SEC11A, SEC11C, SEC14L2, SEC16A, SEC22C, SEC24A, SEC31B, SECISBP2, SELENBP1, SELENOI, SELENOP, SEMA4A, SEMA4D, SENP5, SEPHS1, SEPTIN4, SEPTIN5, SEPTIN8, SERAC1, SERBP1, SERINC2, SERPINH1, SESN3, SETD1B, SF3A2, SF3A3, SFMBT1, SFTPA1, SFTPD, SFXN1, SFXN2, SGCB, SGK2, SGSM3, SH2B2, SH2B3, SH3BGRL2, SH3BGRL3, SH3BP1, SH3GLB2, SH3PXD2A, SH3RF1, SHARPIN, SHB, SHD, SHPRH, SIAH2, SIGLEC15, SIK2, SIPA1, SIRT1, SIRT6, SKA2, SKIC8, SKOR1, SKP1, SLAMF6, SLBP, SLC16A5, SLC18B1, SLC22A1, SLC24A1, SLC24A4, SLC25A19, SLC25A3, SLC25A47, SLC27A1, SLC2A6, SLC35E3, SLC35E4, SLC38A1, SLC39A1, SLC39A11, SLC41A1, SLC44A2, SLC45A4, SLC46A1, SLC46A3, SLC4A11, SLC4A3, SLC5A2, SLC5A5, SLC5A6, SLC67A1, SLC6A16, SLC6A19, SLC7A7, SLF2, SLFN11, SLFN13, SLN, SLU7, SLX4, SMAGP, SMARCA4, SMARCB1, SMARCC1, SMC2, SMG9, SMIM22, SMIM3, SMIM35, SMPD2, SMPDL3A, SMYD2, SNAPC4, SNN, SNRK, SNRNP25, SNRPC, SNRPD2, SNTA1, SNU13, SNX1, SNX16, SNX2, SNX32, SNX4, SOCS1, SOCS7, SOD1, SOD2, SON, SP1, SP3, SPAG4, SPAG7, SPATC1L, SPC24, SPCS3, SPDYC, SPDYE5, SPIN1, SPINK1, SPOCK1, SPOCK2, SPPL2B, SPRED3, SPRING1, SPTA1, SQLE, SQOR, SRCAP, SREBF1, SREBF2, SREK1IP1, SRPK2, SRR, SRRM1, SRRT, SRSF12, SRSF8, SS18L2, SSBP4, SSC5D, SSR1, ST3GAL4, ST3GAL5, ST6GAL1, ST6GALNAC6, ST8SIA1, STAB2, STAM2, STARD10, STAU1, STAU2, STC1, STIMATE, STK4, STMP1, STN1, STOML2, STRADB, STRN3, STX17, STX1B, STXBP5, SULT1B1, SULT2B1, SUMO2, SUMO3, SUPT16H, SUPT6H, SWAP70, SWT1, SYCE2, SYCP2L, SYNE2, SYNGR3, SYNM, SYNPO, SYT1, SYTL2, TAAR1, TAC3, TAC4, TACC1, TADA1, TAF15, TAF1A, TAF2, TAF6, TANC2, TARBP2, TARS3, TAS2R60, TATDN1, TBC1D10B, TBC1D16, TBC1D20, TBC1D22A, TBC1D2B, TBK1, TBKBP1, TBX1, TBX15, TBX3, TBXA2R, TCAF1, TCAF2, TCEA3, TCF25, TCN2, TCP10L, TCP11L1, TCTN2, TDRD9, TDRKH, TECPR2, TEDC2, TEKTIP1, TEP1, TERF2, TESC, TESMIN, TET2, TEX30, TEX52, TFAM, TFR2, TGFBR1, TGIF1, TGM3, THAP12, THAP5, THG1L, THNSL1, THRA, THUMPD2, TIGD1, TIGD3, TIGD6, TIMM17A, TIMM29, TIRAP, TLCD3A, TLDC2, TLE3, TLE5, TLR10, TLR3, TM2D3, TM7SF2, TM9SF4, TMC4, TMEM116, TMEM126B, TMEM131, TMEM132D, TMEM140, TMEM156, TMEM184A, TMEM191B, TMEM191C, TMEM201, TMEM218, TMEM245, TMEM248, TMEM267, TMEM273, TMEM39A, TMEM54, TMEM59L, TMEM88, TMEM89, TMEM92, TMF1, TMIE, TMIGD3, TMOD2, TMOD3, TMSB10, TMTC1, TMX1, TNFAIP6, TNFRSF10B, TNFSF13, TNKS2, TNNI3, TNS1, TOP1MT, TOP2A, TPD52, TPGS2, TPI1, TPK1, TPP1, TRABD2A, TRAF2, TRAPPC6B, TRARG1, TRIM27, TRIM52, TRIM59, TRIP11, TRMO, TRMT61B, TRPC4AP, TRPV6, TSC2, TSGA10, TSHZ3, TSLIG3B, TSNARE1, TSPYL4, TSSK3, TTC21B, TTC23, TTC31, TTC32, TTLL13, TTLL5, TUBA1C, TUBB2B, TUT4, TWF2, TXNDC12, TXNL1, TXNRD1, TYK2, TYSND1, TYW2, UBA52, UBALD2, UBAP1, UBE2G1, UBE2M, UBE2R2, UBE2W, UBLCP1, UBOX5, UBR4, UBTD2, UBXN11, UBXN2B, UBXN4, UFL1, UFSP1, UHMK1, ULBP2, ULK1, ULK3, ULK4, UNC13B, UNC50, UNC5A, UPF3A, UPP1, UQCC1, UQCC3, URGCP, UROD, UROS, USB1, USP3, USP31, USP36, USP38, USP5, UTP11, UTP14C, UTP4, VAMP5, VAV2, VAV3, VCF1, VCPKMT, VEGFA, VEZT, VHL, VMA22, VMP1, VPREB3, VPS16, VPS33B, VPS36, VPS53, VRK2, VSIG10, WAC, WARS1, WARS2, WASHC2C, WBP1L, WDFY1, WDFY2, WDFY3, WDR7, WDR73, WDR74, WDR76, WDR81, WDR82, WDR86, WDR89, WDR97, WDSUB1, WEE1, WHRN, WIPF2, WNT10A, WNT5B, WSB2, WWOX, XBP1, XIRP2, XPO5, XPO6, XYLT1, YEATS2, YIF1A, YIPF2, YIPF4, YIPF5, YJEFN3, YWHAE, YY1, YY1AP1, ZBTB20, ZBTB32, ZBTB37, ZBTB43, ZBTB44, ZBTB5, ZBTB6, ZBTB7A, ZC3H7A, ZC3H8, ZCCHC17, ZDHHC13, ZDHHC17, ZDHHC6, ZDHHC7, ZFHX3, ZFP1, ZFP36L2, ZFP64, ZFTA, ZFTRAF1, ZFYVE1, ZFYVE28, ZIK1, ZKSCAN4, ZKSCAN5, ZMYM6, ZMYND19, ZNF101, ZNF14, ZNF140, ZNF165, ZNF17, ZNF174, ZNF180, ZNF181, ZNF184, ZNF207, ZNF219, ZNF222, ZNF224, ZNF25, ZNF266, ZNF268, ZNF282, ZNF317, ZNF318, ZNF337, ZNF354C, ZNF358, ZNF362, ZNF398, ZNF408, ZNF440, ZNF443, ZNF45, ZNF483, ZNF487, ZNF490, ZNF500, ZNF503, ZNF516, ZNF519, ZNF527, ZNF555, ZNF557, ZNF558, ZNF566, ZNF567, ZNF572, ZNF581, ZNF592, ZNF605, ZNF608, ZNF610, ZNF619, ZNF620, ZNF627, ZNF628, ZNF653, ZNF680, ZNF683, ZNF689, ZNF692, ZNF697, ZNF70, ZNF701, ZNF746, ZNF75A, ZNF773, ZNF780B, ZNF799, ZNF805, ZNF830, ZNF84, ZNF85, ZNF853, ZNF880, ZNF891, ZNFX1, ZNHIT1, ZNHIT3, ZNRF3, ZRANB2, ZSCAN12, ZSCAN2, ZSCAN26, ZSCAN31, ZSCAN9, ZSWIM3, ZSWIM5, ZSWIM8, ZUP1, ZWINT, ZXDC, ZYX, ZZEF1, ZZZ3

Column: 13041_2025_1228_MOESM4_ESM.xlsx-Sheet1-Table_4_m6A-Gene-Disease_Associations; 13041_2025_1228_MOESM4_ESM.xlsx-Sheet1-Unnamed_1
Genes (74): ACADVL, ACOX1, ALG11, ARHGAP33, ARL16, ATP1B2, BLMH, C2orf15, CALCRL, CCR1, CCR3, CCR9, CD40, CD52, CENPN, CHAF1A, CHRNB1, CKAP2, DHRS9, DVL2, EFCAB13, ELP3, ELP5, EME2, ERGIC3, ETHE1, FBXL12, FSTL1, HNRNPA1L2, KTN1, LRRC4, LSR, MCL1, MPND, MPO, MZF1, NBL1, NPEPPS, NUCB2, NUP88, PARP1, PCBP3, PHOSPHO2, PPP5C, PTK2B, QRICH2, RABEP1, RNF157, RPL14, SCAND1, SEC16A, SERINC2, SKA2, SLC38A1, SLC44A2, SMARCA4, SMPD2, ST6GAL1, TBKBP1, TPGS2, TRAF2, TSGA10, TSNARE1, UTP14C, WDFY2, ZCCHC17, ZIK1, ZNF224, ZNF266, ZNF268, ZNF362, ZNF619, ZNF683, ZZEF1

Column: 13041_2025_1228_MOESM5_ESM.xlsx-Sheet1-Table_5_Mendelian_Randomization_MR_Analysis_Results; 13041_2025_1228_MOESM5_ESM.xlsx-Sheet1-Unnamed_3
Genes (27): C2orf15, CALCRL, CCR1, CCR9, CD40, CKAP2, ELP5, EME2, FBXL12, MCL1, MPO, NBL1, NUP88, PARP1, PPP5C, RNF157, RPL14, SCAND1, SEC16A, SERINC2, SMPD2, ST6GAL1, TPGS2, ZIK1, ZNF362, ZNF619, ZNF683

Column: 13041_2025_1228_MOESM6_ESM.xlsx-Sheet1-Unnamed_1
Genes (344): AAGAB, ABCA5, ABCB6, ABCG1, ABHD6, ACAA2, ACADVL, ACLY, ACOT7, ACSF2, ACTN2, ACTR1B, ADH5, ADSS2, AIFM3, AK5, AKR7A2, AKR7A3, ALDH2, ALG11, ALG8, ALPL, ANPEP, ANXA11, ANXA2, AP3D1, AP4E1, ARHGAP12, ARHGEF10, ARHGEF25, ARMC6, ASAP2, ASAP3, ASRGL1, ATG7, ATIC, BCAN, BCAT1, BORCS7, BPNT1, C15orf40, C1QBP, C2CD2, C2CD2L, C3orf18, CAB39L, CACNA2D1, CALU, CAMK2G, CAMKK2, CARM1, CARS2, CCDC25, CCDC90B, CCS, CD274, CD82, CDC16, CDC37L1, CDS1, CEP41, CES1, CHGB, CHMP1A, CHN2, CISD1, CLPB, CMC2, CMPK1, CNPY2, COMTD1, COX15, CPNE4, CRELD2, CRK, CTSZ, CYB561, CYB5R2, CZIB, DAAM1, DBT, DCC, DDAH2, DDT, DHODH, DHRS7, DIP2A, DIPK1A, DLG1, DNAAF9, DNAJA4, DOCK7, DPP7, DPY19L1, DSTYK, EARS2, EFNA3, EIF2B3, EPHX2, ERAP2, ERCC2, EVI5, EVI5L, EXOC6, EXOG, FAAH, FAM114A2, FAM131B, FAM162B, FARP2, FASTKD4, FBXO22, FDXR, FER, FNBP1, FOCAD, FSD1L, GABRB1, GAMT, GCAT, GCDH, GDPGP1, GFER, GLO1, GLS, GNPDA1, GOLGA3, GPRIN3, GRAMD2B, GSDME, GSTM4, GUF1, H1-0, HACD3, HACL1, HACL2, HARS1, HDDC3, HEBP2, HHATL, HIBCH, HINT3, HMBS, HSD17B11, HSD17B12, HTATIP2, IAH1, ICA1L, IFIT2, IFIT5, IGLON5, IMPA1, INPP5E, IQGAP1, IQSEC3, IST1, ISYNA1, KALRN, KBTBD3, KCNAB2, KCTD5, L3HYPDH, LARS1, LCLAT1, LIME1, LMBRD1, LNPEP, LONP1, LRP4, LRPPRC, LRRC8A, LRRFIP1, LY6H, LYRM4, MADD, MAP2K2, MDH2, MEAK7, MECR, MEGF9, MGMT, MIPEP, MLYCD, MMAA, MON1A, MOXD1, MPI, MPZ, MRPL10, MRPS27, MTARC1, MTHFR, MTIF2, MTNAP1, MX1, NAP1L4, NAPRT, NAV1, NDUFAF5, NEK4, NFAT5, NHLRC2, NIPA1, NLRX1, NMRK1, NNT, NPEPL1, NRP1, NRP2, NT5C1A, NUCB2, NUDT19, NUDT6, OSBP2, OSCP1, OSGEP, PAAF1, PACSIN3, PAK1, PARP10, PDF, PDLIM4, PGP, PGS1, PHF3, PHGDH, PIK3IP1, PITRM1, PLCG1, PLD1, PLD2, PLEKHA1, PLEKHA2, PLEKHF2, PLEKHG3, PNP, POMGNT2, PPCDC, PPID, PPL, PPP2R5C, PRKCB, PSEN1, PTGR1, PTGR3, PTK2B, PTPMT1, PTPN18, PTPRJ, PVR, RAB29, RAB3B, RAB3C, RABEP1, RAF1, RAPH1, RECQL, REXO2, RFT1, RHBDF1, RIDA, RMDN1, RMND1, RNPEP, RPS9, RWDD1, SAMM50, SARS2, SBF1, SBF2, SCGN, SCRN2, SCYL1, SDR39U1, SEC14L2, SEC23B, SEMA4D, SH3BGRL3, SH3PXD2B, SLC14A1, SLC16A1, SLC25A12, SLC44A2, SMCR8, SMUG1, SNAP91, SNX19, SNX32, SOD2, SORCS1, SPARCL1, SPRED1, SRR, STAM2, STARD5, STAT6, SUCLG1, SUSD2, SVIP, SWAP70, SYTL2, TANGO2, TAPT1, TATDN1, TAX1BP3, TBC1D22A, TBC1D4, TBCD, TDRD7, TECPR1, TESC, THNSL2, TIPRL, TKT, TM7SF2, TMEM106B, TMEM109, TMEM143, TMEM179B, TMEM51, TNC, TPD52L2, TRAP1, TRAPPC12, TRIM4, TXNDC17, UAP1L1, UBE2F, UBXN2B, ULK3, UQCC2, UQCR10, UROD, UROS, UVRAG, VKORC1, VPS36, VWA7, VWA8, WARS1, WDR17, WDSUB1, WIPF1, YWHAB
